Paper: PMC11457389
Gene lists read by software from the paper's tables and supplementary files (Rummagene). Names were converted to human gene symbols, whatever the organism studied; row order is not kept.

Column: 12864_2024_10853_MOESM1_ESM.pdf-1-Gene_id
Genes (39): A1CF, A2ML1, AAK1, AASS, ABCA10, ABCA12, ABCA3, ABCB1, ABCB6, ABCB9, ABCC11, ABCC2, ABCC3, ABCC6, ABCC8, ABCD3, ABCD4, ABCG2, ABCG5, ABCG8, ABHD12B, ABHD14B, ABHD17C, ABHD5, ABHD6, ABLIM2, ABO, ABTB2, ACAA1, ACAD11, ACADL, ACAN, ACE, ACE2, ACER2, ACO1, ACOT11, ACOT12, ACOT6

Column: 12864_2024_10853_MOESM1_ESM.pdf-2-Gene_id
Genes (43): ACOX1, ACOX2, ACOX3, ACP2, ACP6, ACP7, ACSL5, ACSS1, ACSS2, ACVR1B, ACVR2A, ACY1, ADAM15, ADAMTS1, ADAMTS15, ADAMTS4, ADAMTS5, ADAMTS9, ADCY1, ADCY5, ADCY6, ADCY9, ADGRE5, ADGRG1, ADGRG3, ADGRG5, ADGRG7, ADIG, ADIRF, ADM, ADRA2A, ADRB1, ADRB2, ADRB3, AFDN, AFF1, AGAP1, AGMAT, AGMO, AGO4, AGPAT2, AGR2, AGR3

Column: 12864_2024_10853_MOESM1_ESM.pdf-3-Gene_id
Genes (43): AGRN, AHNAK, AHRR, AIFM3, AIG1, AJM1, AJUBA, AK1, AKAP6, ALDH1A1, ALDH1L2, ALDH3B1, ALDH9A1, ALDOB, ALPL, AMACR, AMN, AMPD3, AMZ1, ANGEL1, ANGPT2, ANGPTL4, ANK3, ANKRD22, ANKRD24, ANKRD31, ANKRD34A, ANKRD40CL, ANKRD63, ANKRD9, ANKS4B, ANKS6, ANO10, ANO6, ANO9, ANXA13, ANXA2, AOC1, AP1M2, AP5B1, APLNR, APOA1, APOA4

Column: 12864_2024_10853_MOESM1_ESM.pdf-4-Gene_id
Genes (43): APOB, APOBEC1, APOBEC3A, APOC3, APOH, AQP1, AQP7, AREG, ARFGEF3, ARHGAP10, ARHGAP18, ARHGAP20, ARHGAP21, ARHGAP23, ARHGAP26, ARHGAP32, ARHGAP35, ARHGAP42, ARHGAP5, ARHGEF11, ARHGEF16, ARHGEF17, ARHGEF28, ARHGEF3, ARHGEF37, ARHGEF38, ARHGEF5, ARL4A, ARL4D, ARPC1A, ARRDC4, ARSA, ARSD, ASB10, ASB5, ASNS, ASPRV1, ASS1, ATCAY, ATF3, ATF5, ATF7IP2, BMAL1

Column: 12864_2024_10853_MOESM1_ESM.pdf-5-Gene_id
Genes (43): ATG2A, ATG4D, ATG9A, ATOH1, ATP10A, ATP10B, ATP11A, ATP1A1, ATP1B1, ATP1B3, ATP2B1, ATP2C2, ATP6AP1, ATP7B, ATP8B1, ATP9A, AUTS2, AVIL, AVPI1, AVPR1A, AXIN2, AXL, AZGP1, B2M, B3GALT4, B3GALT5, B3GNT6, B3GNT8, B4GALNT3, B4GALNT4, B4GALT1, B4GALT4, B4GALT5, BAAT, BACE2, BACH1, BAG1, BAHCC1, BAIAP2L1, BAIAP2L2, BATF2, BAZ2B, BBOX1

Column: 12864_2024_10853_MOESM1_ESM.pdf-6-Gene_id
Genes (28): ABTB3, BCAR1, BCAS1, BCL11B, BCL2L14, BCL2L15, BCO1, BCR, BEND7, BEST2, BEST4, BICDL2, BMP1, BMP2, BMP3, BMP8B, BMPER, BMPR1A, BMPR2, BNIP5, BPI, BSPRY, BTBD3, BTBD6, BTD, BTNL2, BTNL9, C1QA

Column: 12864_2024_10853_MOESM1_ESM.pdf-7-Gene_id
Genes (37): C2CD4A, C4BPB, C9, CA12, CA13, CA14, CA4, CA7, CA9, CACHD1, CACNA1H, CACNG1, CACNG4, CADPS2, CALCA, CALML4, CAMK2N1, CAMSAP3, CAPN13, CAPN2, CAPN5, CAPN8, CARD10, CARD14, CARMIL1, CASK, CASKIN2, CASP7, CASR, CAST, CASZ1, CATSPER4, CBLC, CBLIF, CBX7, CCDC120, CCDC126

Column: 12864_2024_10853_MOESM1_ESM.pdf-8-Gene_id
Genes (43): CCDC158, CCDC184, CCDC186, CCDC8, CCDC85C, CCDC9B, CCL20, CCL21, CCL24, CCL25, CCL26, CCL5, CCNYL1, CCR5, CCR9, CCSER1, CD151, CD226, CD244, CD247, CD28, CD300E, CD3D, CD3E, CD4, CD46, CD5, CD6, CD7, CD82, CD8A, CD8B, CD9, CD96, CDC14A, CDC42BPB, CDC42BPG, CDC42EP4, CDC42EP5, CDCP1, CDH1, CDH17, CDHR2

Column: 12864_2024_10853_MOESM1_ESM.pdf-9-Gene_id
Genes (43): CDHR5, CDK18, CDK5R2, CDKL1, CDKN1A, CDON, CDS1, CDX1, CDX2, CDYL2, CEACAM18, CEBPA, CEBPB, CEBPD, CELSR1, CEP170B, CERS6, CES2, CFAP69, CFB, CFD, CFTR, CGN, CHAC1, CHD5, CHDH, CHMP4C, CHN2, CHP1, CHRDL2, CHRM1, CHRM3, CHRM5, CHRNA1, CHRNB4, CHST4, CHST6, CHST9, CIB1, CIDEB, CIDEC, CISH, CITED1

Column: 12864_2024_10853_MOESM1_ESM.pdf-10-Gene_id
Genes (43): CITED2, CKB, CLCA1, CLCN2, CLCNKA, CLDN11, CLDN12, CLDN2, CLDN23, CLDN3, CLDN4, CLDN7, CLEC1A, CLEC6A, CLEC7A, CLIC5, CLMN, CLRN3, CLSTN1, CLTB, CMAS, CMBL, CNDP2, CNKSR1, CNN1, CNNM2, CNNM4, COBL, COL23A1, COMT, COMTD1, CORO1B, CORO2A, CPD, CPEB2, CPLX2, CPM, CPN1, CPNE8, CPO, CPS1, CPT1A, CPZ

Column: 12864_2024_10853_MOESM1_ESM.pdf-11-Gene_id
Genes (43): CRACD, CRACR2A, CRAT, CRB3, CREB3, CREB3L1, CREB3L3, CREB3L4, CRISPLD2, CRTAM, CRYBA4, CRYBG1, CRYBG2, CRYL1, CSGALNACT1, CSNK1G1, CTDSPL, CTF1, CTH, CTIF, CTNNA1, CTNND1, CTSV, CTSW, CTTN, CTTNBP2, CTTNBP2NL, CUBN, CXADR, CXCL8, CXCR3, CXCR6, CYB561, CYB5A, CYFIP1, CYP1A1, CYP24A1, CYP2C18, CYP2D6, DAB1, DACH1, DAG1, DAO

Column: 12864_2024_10853_MOESM1_ESM.pdf-12-Gene_id
Genes (43): DNAH14, DNAJC22, DNMT3L, DOC2B, DOCK1, DOCK5, DOCK6, DOK4, DOLK, DPEP1, DPF3, DPP4, DPYSL5, DQX1, DRAXIN, DSC2, DSCAML1, DSG2, DST, DSTN, DTX4, DUOX2, DUOXA2, DUSP16, DUSP23, DUSP4, DUSP8, DVL1, DYRK1B, EBF2, ECE1, ECI2, EDEM1, EDN1, EDN2, EDN3, EFNA1, EFNA3, EFNA4, EFNB1, EFNB2, EFR3B, EGFR

Column: 12864_2024_10853_MOESM1_ESM.pdf-13-Gene_id
Genes (43): FARP1, FARP2, FASLG, FAT1, FBLIM1, FBP1, FBP2, FBXL7, FBXO25, FBXO32, FCGR1A, FCGRT, FCHO2, FCRL6, FCSK, FER1L6, FERMT1, FEV, FFAR4, FGF10, FGF19, FGF21, FGF23, FGFR3, FGG, FHDC1, FHIP1A, FLNA, FLNB, FLNC, FLRT3, FLT4, FLVCR1, FMN1, FMO5, FNDC5, FOSL2, FOXA1, FOXA2, FOXA3, FOXC1, SACK1F, SACK1H

Column: 12864_2024_10853_MOESM1_ESM.pdf-14-Gene_id
Genes (43): FOXD1, FRK, FRMD1, FRMD3, FRMPD2, FRMPD3, FRY, FSD1L, FTMT, FUCA1, FUCA2, FUOM, FUT1, FUT2, FUT4, FYB2, FYCO1, FZD5, FZD9, GAB2, GAB3, GABRG1, GAL3ST1, GAL3ST2, GALC, GALM, GALNT10, GALNT12, GALNT17, GALNT3, GALNT4, GALNT5, GAN, GAREM1, GAS2L1, GATA3, GATA5, GATA6, GBGT1, GCG, GCHFR, GCNT3, GCNT4

Column: 12864_2024_10853_MOESM1_ESM.pdf-15-Gene_id
Genes (43): GDA, GDE1, GDF15, GDPD1, GDPD2, GDPD3, GDPGP1, GEM, GFI1, GFPT1, GHR, GIMAP2, GIMAP4, GIMAP6, GIMAP8, GIMD1, GIPC1, GIPC2, GJA5, GJA9, GJB1, GJB3, GJB5, GK, GLIS3, GLRX5, GLTPD2, GLUD1, GMPR, GNA11, GNAO1, GNAQ, GNAZ, GNG12, GNMT, GOLM1, GOLT1A, GPA33, GPC3, GPHN, GPR132, GPR146, GPR15

Column: 12864_2024_10853_MOESM1_ESM.pdf-16-Gene_id
Genes (42): ACKR5, CIMIP3, GPR155, GPR171, GPR174, GPR179, GPR20, GPR25, GPR35, GPR39, GPR55, GPRC5A, GPT, GPT2, GPX2, GPX3, GRAMD1B, GRAMD2A, GRAP2, GREB1L, GRHL2, GRHL3, GRIN3A, GRINA, GRPR, GRTP1, GSDMB, GSDME, GSR, GSTA1, GTF2IRD1, GUCA2A, GUCA2B, GUCD1, GUCY2C, GULP1, GYG2, GZMA, GZMM, H1-6, HACL1, HAGH

Column: 12864_2024_10853_MOESM1_ESM.pdf-17-Gene_id
Genes (43): HAMP, HAND1, HAS3, HDAC11, HDHD3, HEATR5A, HEBP2, HEPACAM2, HEPH, HHAT, HHLA2, HID1, HIF3A, HINT1, HIP1, HIPK2, HK2, HKDC1, HMGA2, HMGCR, HNF1A, HNF1B, HNF4A, HNF4G, HOMER1, HOMER3, HOOK2, HOXA2, HOXA9, HOXB1, HOXB6, HOXB7, HOXB8, HOXB9, HPGD, HR, HRCT1, HRH1, HRH2, HS1BP3, HS3ST6, HSD11B2, HSD17B1

Column: 12864_2024_10853_MOESM1_ESM.pdf-18-Gene_id
Genes (43): HSD17B2, HSD17B4, HSD3B7, HSPA1A, HSPA4L, HSPA6, HSPG2, HTR2B, HTR3A, HTR4, HYAL1, HYAL2, HYKK, ID1, ID2, IDH1, IER5, IFIT2, IFNGR1, IFNGR2, IFNLR1, IGF1R, IGF2BP2, IGFBP4, IGSF23, IGSF5, IGSF9, IHH, IL11, IL12RB2, IL13RA1, IL15, IL17RA, IL17RC, IL17RE, IL18R1, IL1B, IL1R2, IL20RA, IL22RA1, IL32, IL36R, IL7

Column: 12864_2024_10853_MOESM1_ESM.pdf-19-Gene_id
Genes (43): HACL2, IL7R, ILDR1, INAVA, INHBE, INPP4B, INPP5A, INSR, IPMK, IQANK1, IQGAP2, IQSEC2, IRAG1, IRF1, IRF6, IRS1, IRX5, ISOC1, ISX, ITCH, ITGA2, ITGA3, ITGA6, ITGAD, ITGAE, ITGB4, ITGB5, ITGB6, ITGB7, ITK, ITM2B, ITPK1, ITPKA, ITPKC, ITPRID1, ITSN1, IYD, IZUMO1, JAG1, JMY, JPH2, JPH4, JUN

Column: 12864_2024_10853_MOESM1_ESM.pdf-20-Gene_id
Genes (40): KALRN, KANK4, KATNIP, KCNAB1, KCNAB3, KCNE3, KCNG2, KCNH2, KCNH3, KCNIP3, KCNK1, KCNK17, KCNK3, KCNK5, KCNMA1, KCNN4, KCNQ1, KCNT2, KCTD14, KCTD2, KDF1, KDM5B, KDM6B, KHK, KHNYN, KIAA0753, KIAA1217, KIAA1671, KIF13B, KIF1A, KIF1B, KIF1C, KIF21A, KIFC3, KLB, KLC4, KLF10, KLF11, KLF3, NHSL3

Column: 12864_2024_10853_MOESM1_ESM.pdf-21-Gene_id
Genes (43): KLF4, KLF5, KLHL25, KLHL38, KRT18, KRT19, KRT20, KRT23, KRT7, KRT8, KRT80, KRTCAP3, LACC1, LAD1, LAG3, LAMA2, LAMA3, LAMA5, LAMP2, LAPTM4B, LAT, LAX1, LCP2, LDHD, LDLR, LDLRAD1, LEAP2, LEF1, LENG9, LETM1, LGALS2, LGALS3, LGALS4, LGALS8, LGR4, LHFPL2, LHX6, LIMA1, LINGO4, LIPG, LIPH, LLGL2, LMCD1

Column: 12864_2024_10853_MOESM1_ESM.pdf-30-Gene_id
Genes (23): LONP2, LONRF3, LOXL4, LPCAT3, LRAT, LRATD1, LRATD2, LRBA, LRCOL1, LRGUK, LRP1, LRP10, LRP2, LRP4, LRP5, LRRC1, LRRC19, LRRC2, LRRC26, LRRC31, LRRC36, LRRC66, LRRC73

Column: 12864_2024_10853_MOESM1_ESM.pdf-31-Gene_id
Genes (43): LRRC75A, LRRC8E, LSR, LTB4R2, LTBR, LUZP1, LYPD8, LYVE1, MAB21L3, MAB21L4, MACC1, MACIR, MAF, MAFF, MAG, MAGI1, MAGIX, MAL2, MALL, MALRD1, MAML2, MAOA, MAOB, MAP2K3, MAP3K13, MAP3K6, MAP7, MAPK13, MAPK4, MAPKAPK3, MARCO, MARVELD2, MARVELD3, MASP1, MATN3, MATN4, MBOAT1, MBOAT7, MCAM, MCF2L, MCU, ME2, MEDAG

Column: 12864_2024_10853_MOESM1_ESM.pdf-32-Gene_id
Genes (43): MEGF9, MEP1A, MEP1B, MESP2, MET, METRNL, METTL27, MFHAS1, MFSD2A, MFSD6, MFSD6L, MGAM, MGAT4A, MGAT5, MGST1, MGST2, MGST3, MIA2, MICAL2, MICAL3, MICALL2, MINDY4, MKRN1, MKRN2OS, MLKL, MLPH, MMAA, MME, MMP15, MMP19, MMP28, MMP7, MN1, MNX1, MOB3B, MOGAT1, MON1A, MORC1, MOV10L1, MPL, MPP1, MPV17L, SLC67A2

Column: 12864_2024_10853_MOESM1_ESM.pdf-33-Gene_id
Genes (43): MPZL2, MPZL3, MRC1, MRPS6, MS4A10, MS4A15, MS4A18, MS4A8, MSI1, MSMO1, MSRA, MST1R, MSX2, MTMR11, MTUS1, MUC1, MUC2, MUC20, MUC5AC, MXD1, MYBPC1, MYH11, MYH14, MYO10, MYO15B, MYO1A, MYO1D, MYO5B, MYO6, MYO7B, MYOCD, MYOM3, MYORG, MYRF, MYRFL, NAALADL1, NAALADL2, NACC2, NADSYN1, NAGS, NALF2, NAPEPLD, NAPRT

Column: 12864_2024_10853_MOESM1_ESM.pdf-34-Gene_id
Genes (43): NAT8, NBEAL1, NCK2, NCKAP1, NDFIP2, NDRG1, NECTIN1, NECTIN2, NEDD4, NEDD9, NEIL2, NEK5, NEO1, NEU1, NEURL1, NEURL1B, NEURL3, NEUROD1, NFE2L1, NFIL3, NFILZ, NGEF, NHLRC1, NHSL1, NIBAN2, NIPA1, NIPAL1, NIPAL2, NKG7, NLRC5, NLRP12, NLRP6, NMB, NNAT, NOG, NOL4L, NOS2, NOSTRIN, NOVA2, NOXA1, NOXO1, NPAS2, NPAS4

Column: 12864_2024_10853_MOESM1_ESM.pdf-35-Gene_id
Genes (43): NPB, NPC1L1, NPNT, NPTX1, NPY1R, NPY5R, NQO1, NQO2, NR1H4, NR1I2, NR2F6, NR3C2, NR5A2, NR6A1, NRIP1, NRTN, NSDHL, NSMF, NT5C3A, NT5DC3, NTN1, NTS, NUCB1, NUDT13, NUDT7, OAF, OAT, OCLN, OCRL, OGFOD3, OLFM4, OLR1, ONECUT2, ONECUT3, OPCML, OPHN1, OSBPL5, OSBPL7, OSGIN1, OSR1, OSR2, OTC, OTOP2

Column: 12864_2024_10853_MOESM1_ESM.pdf-36-Gene_id
Genes (43): CIMAP3, NHERF4, PDE9A, PDGFA, PDK4, PDLIM1, PDLIM5, PDP2, PDXDC1, PDZD4, PDZK1, PDZK1IP1, PECR, PELI2, PEPD, PER1, PERM1, PEX11A, PEX11G, PFKFB4, PFKL, PFKM, PGAP4, PGAP6, PGM5, PHACTR2, PHETA1, PHF24, PHLDA1, PHLDA3, PHLPP2, PHYH, PI15, PIGH, PIGR, PIGZ, PIK3C2A, PIK3R5, PIPOX, PIRT, PITPNM3, PITX2, PKHD1L1

Column: 12864_2024_10853_MOESM1_ESM.pdf-37-Gene_id
Genes (43): PKLR, PKP1, PKP2, PKP3, PKP4, PLA1A, PLA2G12B, PLA2G4F, PLA2G5, PLA2G7, PLAAT3, PLAC8, PLB1, PLCB3, PLCE1, PLCH1, PLCXD2, PLD1, PLD2, PLEC, PLEK2, PLEKHA6, PLEKHB1, PLEKHF1, PLEKHG6, PLEKHH1, PLEKHN1, PLIN1, PLIN4, PLK2, PLOD3, PLPP2, PLPP6, PLS1, PLSCR1, PLSCR4, PM20D1, PMP22, PMVK, PNPLA2, PNPO, POF1B, PON1

Column: 12864_2024_10853_MOESM1_ESM.pdf-38-Gene_id
Genes (42): PON2, PON3, PPARA, PPARD, PPARG, PPARGC1A, PPARGC1B, PPIP5K1, PPL, PPP1R12B, PPP1R14D, PPP1R15A, PPP1R16A, PPP1R1A, PPP1R1B, PPP1R26, PPP1R3B, PPP2R3A, PPY, PRAP1, PRDX6, PRELID2, PRF1, PRICKLE3, PRIMA1, PRKAB2, PRKAG2, PRKAR2A, PRKCE, PRKCH, PRKCQ, PRKCZ, PRKG1, PRKG2, PRLH, PROM2, PRR13, PRR15, PRR15L, PRR19, PRR30, PRRG2

Column: 12864_2024_10853_MOESM1_ESM.pdf-39-Gene_id
Genes (43): RARRES2, RASEF, RASGEF1B, RASIP1, RASSF10, RASSF6, RASSF7, RAVER2, RBBP8NL, RBKS, RBM47, RBMS2, RCAN3, RDH12, REG4, RELN, REP15, REPS2, RETREG1, RETSAT, RFLNB, RGN, RGS16, RGS8, RHBDF1, RHBDL2, RHBG, RHOD, RHOF, RHOU, RHOV, RHPN2, RINL, RIPK4, RIPOR3, RIPPLY1, RMDN3, RNASEL, RNF125, RNF128, RNF133, RNF152, RNF157

Column: 12864_2024_10853_MOESM1_ESM.pdf-40-Gene_id
Genes (43): RNF186, RNF208, RNF212, RNF223, RNF225, RNF34, RNF39, RNF43, ROBO4, ROM1, RORA, RORC, ROS1, RPH3AL, RPS6KA6, RRBP1, RSPO2, RTKN, RTN4RL1, RUFY2, RUNX2, RXFP4, RXRA, RYR2, S100A10, S100A2, S100Z, SAMD10, SAMD12, SATB1, SATB2, SCARB2, SCGB1C1, SCIN, SCML4, SCN2A, SCN5A, SCNN1A, SCNN1B, SCNN1G, SCRN2, SCUBE1, SDC1

Column: 12864_2024_10853_MOESM1_ESM.pdf-41-Gene_id
Genes (43): SDC4, SDCBP2, SDR16C5, SDSL, SEC14L2, SEC23A, SEL1L3, SELENBP1, SELENOP, SEMA3B, SEMA3G, SEMA4B, SEMA4C, SEMA4F, SEMA4G, SEMA5A, SEMA6A, SEMA6B, SEMA6D, SERAC1, SERHL2, SERINC2, SERPINA1, SERPINB1, SERPINB5, SERPINF1, SERPINF2, SESN2, SETD1B, SFMBT2, SFN, SFTPB, SFXN5, SGIP1, SGK1, SGMS2, SGPL1, SGPP2, SGSM1, SH2D1B, SH2D3A, SH2D4A, SH2D7

Column: 12864_2024_10853_MOESM1_ESM.pdf-42-Gene_id
Genes (43): SH3BGRL2, SH3BP2, SH3D19, SH3GL2, SH3PXD2B, SH3RF1, SH3RF2, SH3TC1, SH3YL1, SHANK2, SHANK3, SHB, SHC3, SHF, SHFL, SHISA2, SHISA5, SHMT1, SHPK, SHROOM1, SHROOM2, SHROOM3, SI, SIDT1, SIGLEC11, SIPA1L3, SIX4, SKAP2, SLA2, SLC10A2, SLC10A5, SLC11A1, SLC12A8, SLC13A1, SLC13A2, SLC15A1, SLC16A14, SLC16A5, SLC16A6, SLC17A5, SLC17A7, SLC18B1, SLC1A1

Column: 12864_2024_10853_MOESM1_ESM.pdf-43-Gene_id
Genes (43): SLC1A5, SLC22A14, SLC22A23, SLC22A4, SLC22A5, SLC23A1, SLC25A1, SLC25A10, SLC25A15, SLC25A22, SLC25A34, SLC26A11, SLC26A2, SLC26A3, SLC26A6, SLC27A2, SLC27A4, SLC27A5, SLC27A6, SLC28A1, SLC28A2, SLC29A3, SLC2A4, SLC2A9, SLC30A1, SLC30A4, SLC31A1, SLC34A2, SLC35A3, SLC35C1, SLC35D1, SLC35E4, SLC35F2, SLC35F5, SLC35G1, SLC37A3, SLC37A4, SLC38A3, SLC39A11, SLC39A14, SLC39A4, SLC39A5, SLC67A1

Column: 12864_2024_10853_MOESM1_ESM.pdf-44-Gene_id
Genes (43): NHERF1, SLC3A1, SLC3A2, SLC43A1, SLC43A2, SLC44A3, SLC44A4, SLC46A1, SLC46A3, SLC49A4, SLC4A4, SLC4A5, SLC51A, SLC51B, SLC52A3, SLC5A1, SLC5A11, SLC5A12, SLC5A3, SLC5A6, SLC5A8, SLC5A9, SLC6A14, SLC6A17, SLC6A18, SLC6A19, SLC6A2, SLC6A20, SLC6A4, SLC6A8, SLC7A4, SLC7A7, SLC7A9, SLC9A1, SLC9A2, SLCO2A1, SLCO4A1, SLCO4C1, SLITRK3, SLITRK5, SMAD1, SMAD6, SMIM24

Column: 12864_2024_10853_MOESM1_ESM.pdf-45-Gene_id
Genes (43): ERLN, SMIM5, SMLR1, SMPD3, SMPDL3A, SMPDL3B, SMURF1, SNAI1, SNX21, SNX24, SNX33, SOAT2, SOCS2, SOCS6, SORBS1, SORBS3, SORD, SORT1, SOWAHA, SOWAHB, SOWAHD, SOX11, SOX13, SOX17, SOX6, SPACA4, SPATA13, SPATA20, SPATA46, SPDEF, SPINK1, SPINK4, SPINT1, SPINT2, SPIRE2, SPNS2, SPRED3, SPRY1, SPRY2, SPRY4, SPTBN1, SPTLC2, SPTLC3

Column: 12864_2024_10853_MOESM1_ESM.pdf-46-Gene_id
Genes (43): SPTSSB, SQOR, SRC, SRMS, SST, ST14, ST18, ST3GAL1, ST3GAL5, ST6GAL2, ST6GALNAC1, STAB1, STAP2, STARD10, STARD5, STBD1, STC2, STEAP1, STEAP2, STEAP3, STK32C, STON2, STPG2, STX3, STXBP6, STYK1, STYXL1, SULF2, SULT2B1, SUOX, SUSD2, SVIL, SYBU, SYN1, SYNE4, SYNJ1, SYNJ2, SYNM, SYT17, SYTL2, SYTL3, SYTL5, TAC3

Column: 12864_2024_10853_MOESM1_ESM.pdf-47-Gene_id
Genes (43): TACC2, TACR2, TAL1, TANC1, TANC2, TBC1D30, TBC1D8, TBC1D9, TBX21, TBX3, TC2N, TCAF2, TCEA3, TCF7, TCF7L2, TCN2, TEAD3, TEAD4, TECPR1, TEKT3, TENT5A, TENT5B, TEP1, TERT, TESK2, TEX2, TEX52, TFCP2L1, TFF3, TGFBR3, TGOLN2, THEMIS, THNSL2, THRA, THRB, TICAM1, TIMP2, TIMP3, TINAG, TJP1, TJP2, TJP3, TLCD1

Column: 12864_2024_10853_MOESM1_ESM.pdf-48-Gene_id
Genes (43): CDC50B, TLDC2, TLR5, TM4SF20, TM4SF4, TM4SF5, TM6SF2, TM7SF2, TM9SF2, TMBIM1, TMC4, TMC5, TMC7, TMCC3, TMEM102, TMEM115, TMEM117, TMEM120A, TMEM121, TMEM125, TMEM135, TMEM139, TMEM140, TMEM151A, TMEM171, TMEM178B, TMEM179, TMEM181, TMEM184A, TMEM184B, TMEM200B, TMEM213, TMEM220, TMEM236, TMEM238, TMEM238L, TMEM253, TMEM37, TMEM45B, TMEM51, TMEM53, TMEM54, TMEM59

Column: 12864_2024_10853_MOESM1_ESM.pdf-49-Gene_id
Genes (43): CNOT12, TMEM61, TMEM63B, TMEM79, TMEM82, TMEM86B, TMEM92, TMEM97, TMEM98, TMIGD1, TMPRSS15, TMPRSS2, TMPRSS4, TNFRSF12A, TNFRSF1A, TNFRSF21, TNFRSF6B, TNFSF13, TNFSF15, TNIK, TNS1, TNS4, TOB1, TOB2, TOM1L1, TOX, TOX2, TP53BP2, TPRN, TRAF3IP2, TRAK1, TRANK1, TREM2, TRIM10, TRIM15, TRIM2, TRIM31, TRIM40, TRIM46, TRIM6, TRIM7, TRIM72, TRIO

Column: 12864_2024_10853_MOESM1_ESM.pdf-50-Gene_id
Genes (43): TRIP10, TRPC3, TRPM2, TRPM4, TRPM5, TRPM6, TRPV3, TRPV4, TSKU, TSNARE1, TSPAN1, TSPAN3, TST, TTC22, TTC38, TTC39A, TTC7A, TTLL10, TTLL6, TTYH2, TUBAL3, TUBB6, TUFT1, TWF1, UACA, UBASH3A, UCP3, UGT1A3, UGT1A9, UGT8, ULK1, UNC13B, UNC5B, UNC5CL, UNC93A, URAD, USH1C, USP2, USP27X, USP32, USP43, USP53, UTF1

Column: 12864_2024_10853_MOESM1_ESM.pdf-51-Gene_id
Genes (43): UTRN, VCL, VDAC1, VDR, VEGFA, VIL1, VIPR1, VLDLR, VMO1, VNN1, VPS18, VPS37B, VPS37D, VSIR, VSTM5, VWA5A, VWA7, WARS1, WDR31, WFDC1, WFDC12, WFDC5, WFS1, WIPI1, WNK4, WNT11, WNT9A, WSCD2, WWC1, WWC2, XCL1, XG, XK, XKR8, XKR9, XPNPEP2, XYLB, XYLT2, YES1, ZBTB16, ZBTB42, ZBTB7B, ZDHHC22

Column: 12864_2024_10853_MOESM1_ESM.pdf-52-Gene_id
Genes (43): AMBN, AMH, AMN1, AMTN, AMZ2, ANAPC10, ANKEF1, ANKLE1, ANKRD16, ANKRD33B, ANKS1B, ANO5, ANP32A, ANP32B, ANP32E, AP1S2, AP3B2, APEX1, ARG2, ARHGAP11A, ARHGAP19, ARHGAP33, ARHGEF39, ARHGEF6, ARL5A, ARL5C, ARPC5L, ARRDC2, ARX, ASF1A, ASF1B, ASIC1, ASPM, ASTL, ASTN2, ASZ1, ATAD2, ATAD5, ATG10, ATP10D, ATP6V1C2, ATP6V1E2, BMAL2

Column: 12864_2024_10853_MOESM1_ESM.pdf-53-Gene_id
Genes (43): ATR, ATXN7L2, AURKA, AURKB, B3GALNT1, B3GAT2, B3GNT2, B9D2, BAG2, BARD1, BASP1, BBS10, BBS2, BBS7, BCAT1, BCL11A, BCL2A1, BCL2L12, BCL6, BCL7A, BDH1, BDH2, BDKRB1, BEAN1, BFSP2, BICD1, BIRC5, BLK, BLM, BLNK, BNIP2, BPGM, BPIFB2, BPIFB3, BRCA1, BRIP1, BRIX1, BRME1, BTC, BTK, BTN3A3, BUB1, BUB1B

Column: 12864_2024_10853_MOESM1_ESM.pdf-54-Gene_id
Genes (26): BUB3, C1QTNF3, C1QTNF6, C2CD4C, CA5A, CABP5, CACNA2D3, CADM3, CADM4, CALCR, CALR3, CAMKV, CAPN14, CARMIL2, CARNS1, CASP8AP2, CBFB, CBX2, CBX3, CBX5, CCDC112, CCDC167, CCDC178, CCDC18, DNAAF19, LRTM3

Column: 12864_2024_10853_MOESM1_ESM.pdf-55-Gene_id
Genes (43): CCDC194, CCDC34, CCDC50, CCDC71L, CCDC83, CCNA2, CCNB1, CCNB2, CCNB3, CCNE1, CCNE2, CCNF, CCNG2, CCNI, CCP110, CCT6B, CD180, CD22, CD37, CD40, CD72, CD79A, CD79B, CD83, CDC20, CDC25A, CDC25C, CDC45, CDC6, CDC7, CDCA2, CDCA3, CDCA7, CDCA7L, CDCA8, CDH15, CDH2, CDH4, CDHR3, CDK1, CFAP119, CFAP184, DRC2

Column: 12864_2024_10853_MOESM1_ESM.pdf-56-Gene_id
Genes (43): CDK2, CDK2AP1, CDK4, CDK6, CDKN2C, CDKN3, CDT1, CDV3, CEACAM16, CELF4, CENPA, CENPF, CENPH, CENPI, CENPK, CENPL, CENPM, CENPN, CENPO, CENPQ, CENPT, CENPU, CENPW, CEP128, CEP135, CEP152, CEP170, CEP41, CEP44, CEP55, CEP57, CEP70, CEP85, CEP85L, CERS4, CETN3, CFAP20DC, CFAP251, CFAP70, CFAP73, CFAP97, CGGBP1, CHAF1A

Column: 12864_2024_10853_MOESM1_ESM.pdf-57-Gene_id
Genes (43): CHAF1B, CHEK1, CHEK2, CHRAC1, CHRNA7, CHRNB1, CHST15, CHST2, CHTF18, CIB3, CIITA, CILP2, CIP2A, CIT, CKAP2, CKAP2L, CKAP5, CKS1B, CKS2, CLCN4, CLEC17A, CLEC3A, CLEC4E, CLIC2, CLIP2, CLSPN, CMC2, CMSS1, CNKSR2, CNR2, CNST, CNTRL, COL11A1, COL11A2, COL13A1, COL17A1, COL19A1, COL22A1, COL8A2, COL9A1, COL9A2, COMMD4, CORO1A

Column: 12864_2024_10853_MOESM1_ESM.pdf-58-Gene_id
Genes (43): CORO6, CP, CR2, CRB1, CRIP3, CRLF3, CSGALNACT2, CSMD1, CSPG5, CTNNA2, CTNND2, CUEDC2, CXCR4, CXXC5, CYFIP2, DACT2, DAPP1, DBF4, DBF4B, DCAF12, DCK, DCTPP1, DDN, DDX25, DDX39A, DEFB123, DEK, DEPDC1, DEPDC1B, DERL3, DEUP1, DGKB, DHFR, DIAPH3, DIMT1, DIPK1A, DIS3L, DKK1, DLGAP3, DLGAP5, DLL3, DMC1, DNAAF4

Column: 12864_2024_10853_MOESM1_ESM.pdf-59-Gene_id
Genes (43): DNAH11, DNAJC2, DNAJC9, DNASE1, DNMT1, DOK3, DONSON, DPP10, DPPA2, DRC3, DRC7, DRP2, DSC1, DSCC1, DSG1, DTNA, DTNB, DTNBP1, DTX1, DTYMK, DUSP11, DUT, DYNLT2B, E2F1, E2F2, E2F8, EAF2, EBF1, ECT2, EDAR, EED, EEF1AKMT2, EFCAB6, EFHD1, EGFL8, EGR3, EHD3, EIF2S3, EIF5A2, ELL2, ELL3, ELOVL4, ELOVL5

Column: 12864_2024_10853_MOESM1_ESM.pdf-60-Gene_id
Genes (43): EEIG2, ELOVL7, ENOPH1, EPHA3, EPHA6, EPHB3, EPHB6, EPS15, ERCC6L, ERGIC1, ERI2, ERO1B, ESCO1, ESCO2, ESPL1, ETS1, EXO1, EXOSC8, EZH2, FADS3, FAM107B, FAM111B, FAM117A, FAM133B, FAM227B, FAM240C, FAM76B, FAM81A, FANCA, FANCB, FANCC, FANCD2, FANCF, FANCI, FANCL, FANK1, FAS, FAT2, FBL, FBXO40, FBXO5, FCHO1, RUMY1

Column: 12864_2024_10853_MOESM1_ESM.pdf-61-Gene_id
Genes (42): DRC4, FCRL1, FCRLA, FEN1, FERMT3, FGF13, FGF8, FGFBP3, FKBP3, FMNL3, FOXM1, FOXR1, FSD1, FTCDNL1, FYTTD1, G2E3, GABPA, GADD45A, GADD45B, GALK1, GALNT14, GAS2, GCSAM, GEN1, GGA2, GGCT, GINS1, GINS2, GINS3, GINS4, GLCCI1, GMCL1, GMFG, GMNN, GNB3, GNL1, GNL3, GPATCH11, GPC2, GPER1, GPR158, GPR83

Column: 12864_2024_10853_MOESM1_ESM.pdf-62-Gene_id
Genes (43): GPR88, GPRIN3, GPX1, GPX7, GRAMD1A, GRB14, GRIN2B, GRIP1, GRM4, GTF2H3, GTSE1, GUCY1B1, GXYLT2, H2AZ1, H3-3A, HAPLN4, HAT1, HAUS1, HAUS6, HCK, HCLS1, HCRTR1, HCST, HDAC2, HDAC7, HDAC8, HDAC9, HELLS, HELQ, HEPHL1, HHEX, HIVEP3, HMCES, HMCN2, HMGB1, HMGB2, HMGB3, HMGN1, HMGN2, HMMR, HNRNPA0, HNRNPA2B1, QTMAN

Column: 12864_2024_10853_MOESM1_ESM.pdf-63-Gene_id
Genes (43): DRC10, HNRNPA3, HNRNPD, HPCA, HPGDS, HPRT1, HPSE, HROB, HS3ST3A1, HSBP1L1, HSPA2, HTR1E, HVCN1, HYLS1, IFT122, IFT22, IFT80, IGF2BP3, IGLON5, IGSF10, IKZF1, IKZF3, IL12A, IL17REL, IL21R, INPP5D, INSRR, INTS13, INTS8, IQCB1, IQSEC3, IRAG2, KAZALD1, KBTBD8, KCNAB2, KCNF1, KCNG3, KCNH4, KCNJ14, KCNK10, KCNMB3, KCNN1, KCNQ5

Column: 12864_2024_10853_MOESM1_ESM.pdf-64-Gene_id
Genes (40): KCTD1, KCTD17, KIAA0040, KIAA1549, KIAA1549L, KIAA2012, KIF11, KIF14, KIF15, KIF17, KIF18A, KIF18B, KIF20A, KIF22, KIF2C, KIF4A, KIFC1, KLHL3, KLHL31, KLHL6, KNL1, KNSTRN, KNTC1, KPNA2, KREMEN2, KRT17, KRT71, LAIR1, LARP7, LBR, LBX2, LCA5, LCP1, LHX2, LIG1, LIMD2, LIN9, LIPC, LMNB1, MATCAP2

Column: 12864_2024_10853_MOESM1_ESM.pdf-71-Gene_id
Genes (43): LSM3, LSM5, LTA, LTB, LURAP1, LVRN, LY86, LYAR, LYG2, LYL1, LYPLA1, LYPLAL1, LYSMD2, LZTS1, MAD2L1, MAGED1, MAGEF1, MAGOHB, MAP1LC3C, MAP3K21, MAP4K1, MAP4K4, MAP7D3, MARCKSL1, MASP2, MAST1, MASTL, MBD4, MBNL3, MBOAT2, MC4R, MCM10, MCM2, MCM3, MCM4, MCM5, MCM6, MCM7, MCM8, MDC1, MED12L, MED30, SAXO6

Column: 12864_2024_10853_MOESM1_ESM.pdf-72-Gene_id
Genes (43): MEF2B, MEF2C, MELTF, METTL24, METTL3, METTL8, MFF, MGAT4D, MGMT, MIA, MIS18A, MIS18BP1, MISP3, MITD1, MKI67, MLN, MMP11, MMP20, MMS22L, MND1, MOG, MOXD1, MPHOSPH8, MPHOSPH9, MPP4, MPV17, MRAP2, MREG, MRPL1, MRPL30, MS4A1, MSH2, MSH3, MSH5, MSH6, MSI2, MSLN, MSTN, MTA3, MTARC1, MTF2, MTFR2, MTNR1B

Column: 12864_2024_10853_MOESM1_ESM.pdf-73-Gene_id
Genes (43): MTPN, MTRFR, MUTYH, MXD3, MYBL1, MYBL2, MYH1, MYH2, MYH7B, MYL11, MYL4, MYL6B, MYLK2, MYMX, MYO18B, MYO3A, MZB1, MZT1, N4BP3, NAP1L1, NAP1L5, NAPSA, NCAPD2, NCAPD3, NCAPG, NCAPG2, NCAPH, NCAPH2, NDC1, NDC80, NDE1, NECAB3, NEDD1, NEGR1, NEIL1, NEIL3, NEK11, NEK2, NEMP2, NEUROG2, NFATC1, NFE2L3, NFKBID

Column: 12864_2024_10853_MOESM1_ESM.pdf-74-Gene_id
Genes (43): NFYB, NIPSNAP2, NKIRAS1, NKX2-6, NMNAT3, NMRAL1, NOL7, NOPCHAP1, NPHS1, NPM1, NR3C1, NRG2, NRIP2, NRSN2, NSD2, NSL1, NSMAF, NSMCE2, NT5C, NT5DC2, NUCKS1, NUDT1, NUF2, NUGGC, NUP133, NUP43, NUPR2, NUSAP1, NXPH4, OGFRL1, OGG1, OIP5, OPRD1, ORC1, ORC5, ORC6, P2RY8, PACSIN1, PAICS, PAIP2, PALM3, PALMD, PALS2

Column: 12864_2024_10853_MOESM1_ESM.pdf-75-Gene_id
Genes (43): PAPSS2, PARP1, PAX2, PAX6, PAX8, PAXIP1, PBK, PCLAF, PCNA, PDE6B, PDE7A, PDGFD, PEBP1, PFN4, PGBD1, PHACTR1, PHF19, PHF5A, PHF6, PHF7, PIF1, PIGBOS1, PIK3AP1, PIK3CA, PIMREG, PITX3, PIWIL1, PKMYT1, PLA2G1B, PLA2G2D, PLA2G2E, PLA2G2F, PLA2R1, PLCG2, PLEKHA2, PLEKHD1, PLEKHF2, PLK1, PLK4, PLPP4, PNLDC1, PNMA2, POLA1

Column: 12864_2024_10853_MOESM1_ESM.pdf-76-Gene_id
Genes (43): POLA2, POLD1, POLD2, POLD4, POLE, POLE3, POLH, POLM, POLQ, POLR3H, POT1, POU2AF1, POU2F2, POU2F3, POU6F1, PPAT, PPIL3, PPM1F, PPM1J, PPP1CC, PPP1R18, PPP1R36, PPP2R3C, PRC1, PRIM1, PRIM2, PRKCD, PRKD3, PRKRA, PRND, PROSER3, PRPSAP2, PRR11, PRR18, PRR29, PRRX1, PSD2, PSIP1, PSMA8, PTMA, PTPN1, PTPRT, PTPRZ1

Column: 12864_2024_10853_MOESM1_ESM.pdf-77-Gene_id
Genes (43): PTTG1, PXK, RAB27A, RAB30, RAB3B, RAB40B, RAB4A, RABGEF1, RACGAP1, RAD18, RAD21, RAD51, RAD51AP1, RAD51C, RAD54L, RAD9A, RAET1E, RAMP1, RANBP1, RAP1GDS1, RAPGEF4, RAPGEF5, RASAL1, RASGRF1, RASGRP2, RASGRP3, RASSF2, RBBP4, RBBP7, RBBP8, RBL1, RBM3, RBM38, RBM46, RCC1, RCC2, RCCD1, RCSD1, RDM1, RECQL4, REL, REM1, REXO5

Column: 12864_2024_10853_MOESM1_ESM.pdf-78-Gene_id
Genes (43): RFC1, RFC2, RFC3, RFC4, RFC5, RFT1, RFTN1, RFX8, RGCC, RGS1, RGS13, RGS18, RGS19, RGS7, RGS9, RHPN1, RIBC1, RIPOR2, RITA1, RMI1, RMI2, RNASE12, RNASE9, RNASEH2C, RNF144A, RNF44, RNFT2, ROGDI, ROPN1L, RPA3, RPAP3, RPF2, RPGRIP1, RPH3A, RPL22L1, RPP25, RPRD1B, RRAGB, RRM1, RRM2, RRM2B, RRP7A, RSL1D1

Column: 12864_2024_10853_MOESM1_ESM.pdf-79-Gene_id
Genes (43): RSPH6A, RUBCN, RUBCNL, RUNDC3A, RUNX1T1, RYR1, S100A1, S1PR2, S1PR3, SAAL1, SAE1, SALL4, SAMD1, SANBR, SAP30, SAPCD1, SAXO2, SCML1, SCML2, SCN10A, SCN4A, SCN4B, SCN8A, SCRN1, SDCCAG8, SDHAF4, SEC14L1, SEPTIN3, SEPTIN4, SEPTIN7, SERP1, SERPINA5, SFR1, SGO1, SGO2, SH2B2, SH2D5, SH3KBP1, SH3RF3, SHCBP1, SHD, SHISA6, SIAH2

Column: 12864_2024_10853_MOESM1_ESM.pdf-80-Gene_id
Genes (43): SIAH3, SIT1, SIVA1, SKA1, SKA2, SKA3, SKP2, SLAIN1, SLC13A4, SLC15A3, SLC16A11, SLC16A2, SLC1A6, SLC25A14, SLC26A8, SLC29A2, SLC2A11, SLC2A5, SLC35G2, SLC38A5, SLC47A2, SLC4A1, SLC5A10, SLC5A7, SLC6A5, SLC7A10, SLC9A7, SLC9B2, SLX4, SMARCAD1, SMC1A, SMC2, SMC4, SMC6, SMIM41, SMIM43, SNN, SNRNP25, SNRPA, SNRPD1, SNRPG, SNTG1, SNX10

Column: 12864_2024_10853_MOESM1_ESM.pdf-81-Gene_id
Genes (42): SNX25, SNX29, SNX30, SOD3, SORCS1, SOST, SOX12, SOX8, SP140, SPA17, SPAG5, SPATC1L, SPC24, SPC25, SPDL1, SPDYA, SPI1, SPIB, SPOCK2, SRM, ST6GALNAC5, STAC3, STAMBPL1, STIL, STMN1, STRA6, STX7, SUCNR1, SUMO2, SUPT16H, SUV39H1, SUV39H2, SUZ12, SWAP70, SYCE2, SYK, SYNDIG1, SYPL2, SYT12, SYTL1, SYVN1, TACC3

Column: 12864_2024_10853_MOESM1_ESM.pdf-82-Gene_id
Genes (43): TAF1A, TAF1B, TAF1D, TAF7L, TARS3, TBC1D32, TBX19, TCAIM, TCEA1, TCEAL7, TCEANC2, TCF19, TCF3, TCOF1, TDP1, TDRD1, TDRD10, TEC, TEDC2, TEX22, TEX30, TFDP2, TFEB, TG, TGFBR3L, THAP8, THAP9, THBS4, THOC6, THY1, TICRR, TIGD7, TIGIT, TIMELESS, TIPIN, TK1, TLR1, TLR10, TLR9, TM4SF18, TMA16, TMC8, TMEM109

Column: 12864_2024_10853_MOESM1_ESM.pdf-83-Gene_id
Genes (43): TMEM123, TMEM131L, TMEM132A, TMEM150C, TMEM151B, TMEM154, TMEM237, TMEM38A, TMEM67, TMIE, TMPO, TMPRSS3, TNFRSF13C, TNFRSF9, TNFSF8, TNFSF9, TONSL, TOP1, TOP1MT, TOP2A, TOPBP1, TPSB2, TPX2, TRAF5, TRIM37, TRIM55, TRIP13, TRMT61B, TRPM8, TRPV1, TSACC, TSGA10, TSPEAR, TTC7B, TTC9C, TTI1, TTK, TUBB, TXNDC9, TYMS, UBA2, UBE2C, UBE2D2

Column: 12864_2024_10853_MOESM1_ESM.pdf-84-Gene_id
Genes (43): UBE2E3, UBE2H, UBE2S, UBE2T, UCN, UHRF1, UHRF2, UIMC1, UNC13A, UNG, UPK1B, UPP1, USP1, USP44, USP6NL, USP7, VANGL2, VAV1, VNN2, VPREB3, VRK1, VSIG10L, VSTM2A, VWA3B, VXN, WBP2NL, WDHD1, WDR59, WDR62, WDR76, WDR77, WEE1, WSCD1, XDH, XKR5, XKRX, XPC, XRCC2, XRCC4, XYLT1, YBEY, YEATS4, YJEFN3

Column: 12864_2024_10853_MOESM1_ESM.pdf-85-Gene_id
Genes (25): ZBBX, ZBTB44, ZC3H12D, ZCCHC3, ZCCHC7, ZFP1, ZGRF1, ZMYND12, ZNF106, ZNF114, ZNF280C, ZNF296, ZNF367, ZNF395, ZNF428, ZNF488, ZNF831, ZNF835, ZP3, ZSCAN12, ZSCAN16, ZSCAN23, ZSCAN31, ZWILCH, ZWINT
